Paper: PMC7760753
Gene lists read by software from the paper's tables and supplementary files (Rummagene). Names were converted to human gene symbols, whatever the organism studied; row order is not kept.

Column: biology-09-00426.nxml--Unnamed_0
Caption: different functions were found to be associated with the stemness characteristics of CCSCs (see **Table 1**)  Expression of cell markers and core factors involved in cancer in ISCs, NSCs and their corresponding CSCs, and DPSCs. Green color represents confirmed expression as reported by the literature. Red color represents absent expression as reported by the literature. Yellow color implies that its expression is not well defined or needs to be further studied. “+” symbol implies the existence of expression-confirming reports, “-” symbol implies the existence of no-expression supporting reports and question mark “?” implies that the expression of that marker has not been yet thoroughly assessed for a particular cell type. “↑” or “↓” symbol refers to an upregulation/increase or downregulation/reduction in its activity/expression with respect to their normal cell counterparts. ISC: intestinal stem cells. CCSC: colorectal cancer stem cells. NSC: neural stem cells. GSC: glioblastoma stem cells. DPSC: dental pulp stem cells. CSC: cancer stem cellsCD133CD15LGR5CD166CD44CD90CXCR4NESTINMUSASHISOX2OCT4NANOGPTEN
Genes (11): LGR5, PROM1, ALCAM, PTEN, NANOG, CD44, CXCR4, SOX2, THY1, POU5F1, FUT4
